Paper: PMC7310628
Source: Rummagene, which extracts columns of genes from supplementary tables. Genes are given as human symbols even where the study used another organism, and not in the table's order.

Column: media-1.xlsx-Sheet1-Gene
Caption: the Ig superfamily, TNFR superfamily, Integrin family, chemokine family, and GPCR family - see **Table S1**
Genes (691): TNFRSF10C PTPRM ITGA11 TREM1 LRIT3 SIGIRR VSIG8 OR2B3 MRGPRE OR14J1 OR6C2 GPR26 FCGR2B OR2F2 CCDC141 BTNL8 CD48 JAML ADRA1B GPR15 FCER1A OR2C3 DPP4 FFAR3 LY9 ITGAM OR12D3 CYSLTR2 CD244 MR1 HAVCR1 MFAP3L HRH4 TARM1 IL1RAPL2 CALCR MRGPRD BTN3A1 OPRL1 BDKRB2 NPFFR1 GPR4 PTK7 CXCR6 HLA-DQB2 PTPRK NTRK3 ITGB3 FGFRL1 OR4D6 HLA-C KDR SEMA7A LRIG1 CCR1 OR51G2 ITGB5 OR5M8 PTGER2 BTLA MC1R ADRA2A GPR183 CD1A CXCR2 GPR17 PDCD1 GHRHR NEGR1 OR7E24 TREML1 KISS1R TAS2R8 NECTIN4 OR10S1 SIGLEC9 NCR2 CXCR3 MUSK S1PR1 CHRM4 OPN3 MC2R OR56B4 HLA-DMA ITGAX TAS1R2 TAS2R40 LPAR3 ICAM2 LAG3 MTNR1A VN1R2 GPR18 IL36R TREML2 OR1E2 OR2M4 TNFRSF1B NCR3 LTB4R2 FCRL3 CNR1 PRTG RXFP1 FCGR3A NRG1 GPR35 CEACAM4 GPR139 CEACAM18 TSHR GPR119 OR1M1 BSG AXL FPR2 CADM4 NECTIN1 ITGB4 TNFRSF8 HLA-DRA FCGR3B VIPR2 AGER TAS2R19 CD83 TEK OR6M1 CEACAM3 SEMA4C CD33 THY1 OR52W1 VSIR OR6C65 LINGO1 PTH2R SIGLEC7 MLNR FCRL6 HLA-DQA2 LPAR5 HLA-DRB5 TNFRSF9 FGFR1 OR13G1 EMB OR14I1 TNFRSF14 DRD5 SCN2B OR2A12 TNFRSF21 ITGA6 NECTIN3 LTBR GPR65 TMIGD2 OR10H2 LTB4R LILRB5 SIGLEC10 OR52B2 TRHR EDA2R FFAR2 CRTAM OR6B1 TNFRSF12A KIR2DL5A OR9G1 CLMP TMIGD1 KIR3DL3 ICAM5 MC4R APLNR CADM1 OR8A1 OR4D2 MPZL2 PILRA ICOSLG CD300C TMEM81 OR7C1 HTR1F HTR6 ITGAV IL18R1 ACE2 OR4N4 NCAM1 CCR3 PTH1R GPR153 GPR173 ITGA4 P2RY13 SCN4B KIR2DL2 ADRB3 TPRA1 FZD4 PDCD1LG2 CXCR5 MADCAM1 FZD10 OXGR1 SIRPG PTGFR CTLA4 TYRO3 BTNL9 KIR3DS1 CADM3 PTPRD ALCAM CD84 FCGR2A MDGA1 GPR107 OR8D4 OPN1MW NECTIN2 PTPRT CD276 OR5H6 CD200R1 PTAFR HRH1 MOG GABBR1 GPR75 EDNRA FGFR2 GPR87 CD8B FCGRT LILRB4 CCRL2 TAS2R31 GPR31 GPR55 ITGA2 FZD8 OR5M3 MRGPRF IL1R1 CCKBR FCAMR OR5M11 JAM2 OR51V1 NPY1R OR2T2 SCN3B SIRPB2 TNFRSF25 OR51E1 OR5C1 IL1RAPL1 IL1RAP OR1A2 VPREB3 TAS2R41 SEMA4D RELT OR4D10 CD300E OR5F1 CCR9 OSCAR GCGR NPSR1 IL18RAP MPZL3 P2RY11 SIGLEC11 MC5R FZD1 FPR3 GPR85 OR51L1 GPR162 EDNRB BTNL2 GPR27 SLAMF8 HFE ESAM NPFFR2 MERTK F2RL2 OR13C3 ITGA10 OR1N1 BTN3A3 ITGA9 PTGIR CEACAM21 GPA33 LRRN3 P2RY14 TAAR5 TAPBPL PTPRF PTGER3 CNTFR LILRA3 IGSF1 HTR4 F2RL3 OR2G6 CHRM3 OR4F16 PSG5 BTNL3 CD80 HLA-DPA1 ITGB1 GPRC5B LILRB3 OR10H1 HTR5A HLA-DRB1 GPRC5D FZD7 MRGPRX4 NCAM2 AMIGO1 MCAM OR4F15 MAS1 TAS2R30 OR2L13 ADRA2C ROBO3 GRM2 VSTM2A CNR2 GNRHR TNFRSF18 BTN2A2 CD101 SIGLEC6 FCRLA SIGLEC5 OR8D1 GPR151 PTGFRN VSTM2L TNFRSF10D ADORA1 CEACAM7 SLAMF1 ISLR2 TNFRSF10B DCC NPBWR2 NTRK1 HTR1A MXRA8 ITGA3 DRD1 NTRK2 SMO CSF1R ITGA2B ITGA8 TAS2R4 DSCAML1 PILRB OXTR L1CAM NPTN KIR2DL5B KIR2DL1 CD96 FLT1 OPN5 ADORA2A PDGFRA DRD2 CD1C LRIT2 CEACAM1 OR2A4 ADORA2B KIR2DL3 EDAR ISLR LRRN1 OR51B5 CEACAM8 CD27 RXFP2 FFAR1 ADORA3 OR1L3 OR5P2 GPR142 CNTN1 KIR2DS4 VSIG4 TNFRSF1A LILRA6 OR5I1 OR7C2 OR5B12 KIR2DS3 TREML4 IL6R MPZL1 OR13J1 LILRA5 GP6 OPCML GPR84 IGDCC4 LSAMP NFASC ITGAL XCR1 TIE1 OR9Q1 TACR1 GPR150 TNFRSF10A DRD4 OR5J2 LPAR2 ICAM3 GRM4 TACR3 TAAR2 GPRC6A LRRC24 HTR2A CD300LB CXCR1 OR2H1 HLA-A PROKR2 ACKR2 SIGLEC12 BOC CD226 VSIG2 CHRM1 HLA-DQA1 SIGLEC15 CD300LG HHLA2 C3AR1 ROBO4 RGR HEPACAM OR4C45 KIR2DL4 OR5AP2 HLA-F AVPR2 TNFRSF6B CCR6 NPHS1 OR52K2 CD1B CCR2 HLA-G TNFRSF19 HTR1B CADM2 AVPR1A CX3CR1 OR1J1 P2RY6 TREM2 ERMAP CD47 CEACAM16 LGR4 MAG CNTN4 CD86 ADRA1D GALR2 TNFRSF11A GLP2R SLAMF7 GPR37L1 CD8A CCR5 GPR158 OPRM1 CD2 MICA FCRL4 LRRC4C IGSF8 HTR1E CNTN2 CNTN3 LRRC4B NPBWR1 CCR7 HLA-DRB4 KIT CD19 FZD5 OR10K1 LRFN2 ITGAE KIR3DL2 LPAR1 OR5P3 CD300LF MPZ LILRB2 CD300A OR6A2 OR8I2 CD28 IGLON5 LAIR1 TAPBP CALCRL SIRPB1 CD7 SDK1 FZD9 GPR63 LHCGR GPR149 LRFN3 GALR3 CD160 GPR37 HAVCR2 OR10W1 MICB BTN1A1 OR2M7 TIMD4 HLA-DMB GPR45 OR10G8 OR3A2 CASR OPN4 CD200R1L TNFRSF13C S1PR5 CD200 OR4N2 CEACAM5 SLAMF9 CXADR SIGLEC1 SLAMF6 ROR2 OR5D16 OR5K2 LRFN4 TNFRSF13B CRHR2 MRGPRX3 SCN1B OR13C5 VSTM1 IL33R PECAM1 LRRC4 KIR2DS2 OR8G5 GIPR OR52N4 SIRPA TAS2R39 GPR83 NPY2R LILRB1 CRHR1 HLA-DQB1 DRD3 MCHR1 TAS1R1 HEPACAM2 MRGPRX2 OR52L1 ACKR1 LPAR4 IL1R2 GABBR2 OR4Q3 ITGA5 PTGDR OR52I1 LRIT1 ICAM1 IGSF6 PTGER4 GPR146 NPY5R OR2D3 FGFR4 OPRD1 LINGO2 VCAM1 MRGPRX1 P2RY2 HTR2B HLA-E NCR1 CNTN5 ACKR3 F11R CCKAR HLA-DPB1 TAS2R1 HLA-B MILR1 CD79A BTN2A1 GPR152 FLT4 TAS2R7 CD79B LILRA4 ROR1 ICAM4 GPR160 GPBAR1 OR10A5 GPRC5A OR2AE1 LINGO4 OR56B1 CD40 GPRC5C SSTR4 VTCN1 GPR6 TAAR1 GPR161 OPRK1 OR2T35 LEPR CD1D OR10A4 SUCNR1 FCAR PVR IL11RA HRH2 JAM3 CXCR4 VSTM5 OXER1 CD22 BTN3A2 AMIGO3 HCRTR2 VIPR1 CD1E FCGR1A NTM HLA-DOA OR2T10 LSR FAS HLA-DOB SEMA3D FCRL1 OR5L2 LY6G6F TMEM25 OR2C1 NCR3LG1 CDON FGFR3 SSTR2 OPN1SW KIR2DS1 IGSF3 OR8G1 MMP23B TNFRSF4 TAS1R3 PDGFRB
